Gene lists read by software from the paper's tables and supplementary files (Rummagene). Names were converted to human gene symbols, whatever the organism studied; row order is not kept.

Genes (9): CDH1, CCND1, PIK3CA, FHIT, PTEN, ATM, RB1, NME1, TP53
Column: ijbsv13p1387.nxml--Gene
Caption: Additional genes associated with breast cancerP53NME1RB1PTENATMCDH1(E-cadherin)FHITMaspinPIK3CACCND1(Cyclin D1)

Paper: PMC5715522
